Source: Rummagene, which extracts columns of genes from supplementary tables. Genes are given as human symbols even where the study used another organism, and not in the table's order.

Genes (53): ENO1, ALDH1A1, HSPA5, HNRNPA1, MDH2, CA1, CCT3, HBB, FH, PRDX1, SERPINB1, AKR7A2, HSPA1A, HSPA9, ARHGDIB, PDCD6IP, ACAT1, LIPF, TAGLN2, PDIA3, CFL1, APOA1, VIM, IDH1, ATP5F1A, CAT, LDHB, S100A6, TUFM, SDHB, GSTP1, GLUD1, ATP5F1B, CAP1, TPM2, PSME1, DLD, ACO2, KRT19, FGA, ANXA2, FGB, LGALS3, PA2G4, OGDH, LMNA, PGC, PGA3, CKB, IDH2, S100A14, AIFM1, YWHAZ
Column: 10120_2020_Article_1148.nxml--Gene
Caption: The 67 differentially abundant spots were identified by LC–MS/MS as 53 distinct proteins (Table **2**)  Differentially abundant proteins in gastric corpus tissue between patients with autoimmune atrophic gastritis (AAG) and controlsHBBS100A6S100A14PDIA3dGSTP1-1ANXA2VIMTAGLN2CFL1SERPINB1FGALGALS3LMNAPDCD6IPTPM2KRT19PRDX1CAP1OGDHCA1CCT3YWHAZPSME1HSPA1AARHGDIBPGA3LIPFCKBPGCIDH2ACAT1LDHBACO2ENO1AFARTUFMFHIDH1HNRNPA1MDH2ATP5F1AALDH1A1APOA1CATPA2G4SDHBFGBGLUD1ATP5F1BHSPA9DLDAIFM1HSPA5

Paper: PMC8064991
